Source: Rummagene, which extracts columns of genes from supplementary tables. Genes are given as human symbols even where the study used another organism, and not in the table's order.

Genes (21): APH1B, ASAP1, CADM1, CBX7, CEACAM8, CLASP2, CLTCL1, DENND10, DPM1, ERBB2, GLB1, LONRF3, MAP2K1, MTR, NFU1, NHLRC1, RBFOX1, SCAP, SLC2A4RG, TRIM28, ZNF607
Column: 41593_2022_1161_MOESM2_ESM.xlsx-Table_S3-Unnamed_199

Genes (22): ASB1, CBS, CFAP44, CHEK2, CPNE2, CYP46A1, DEPDC5, DLGAP1, ENDOD1, FBXO10, IL1RN, ITPKB, ITPR1, KDM1A, MT1X, MTRR, REEP3, RPL36A, SET, SMARCA2, TP53I13, UNC80
Column: 41593_2022_1161_MOESM2_ESM.xlsx-Table_S3-Unnamed_200

Genes (21): ASB13, ASB8, BCAP31, CACNA1I, DYNC2I2, FAM107B, FBXW9, HSPE1-MOB4, NTNG1, PCNT, RELL1, RELN, RSPH3, SMARCA4, STARD9, SUMO3, SYT1, TCTA, URGCP, VAMP5, VAMP7
Column: 41593_2022_1161_MOESM2_ESM.xlsx-Table_S3-Unnamed_201

Genes (19): ALDH4A1, ALOX12, ASB17, CEACAM1, CPXM2, CTDSP2, FRYL, GIGYF2, GPRIN3, IFIT1, INPP5E, LHFPL2, MTOR, RBM47, RGS7, SMARCC2, SNAP29, TMEM167B, TMOD4
Column: 41593_2022_1161_MOESM2_ESM.xlsx-Table_S3-Unnamed_202

Genes (21): ARHGAP19, ASCC3, ASTN2, CSF3R, FAM221A, FZD4, GJA10, GLB1, GPNMB, HSPB6, HUWE1, ISG20, PIP5K1A, RHBDF2, RHOXF1, SEC23A, SLC2A14, SLC2A9, SMARCB1, TRPM3, VPS41
Column: 41593_2022_1161_MOESM2_ESM.xlsx-Table_S3-Unnamed_203

Genes (19): ACY3, ADRB2, CASP4, DLGAP1, DNASE2B, EPG5, GLMN, IGF1R, LARGE1, OAS2, PIGT, PSD, RAB11FIP5, RAX, RIMS3, SAP130, SLC27A2, SNRNP200, STX4
Column: 41593_2022_1161_MOESM2_ESM.xlsx-Table_S3-Unnamed_204

Genes (21): ADGRG5, AHNAK2, ALDH5A1, APLP2, ASIP, COPS7A, CSNK1E, CTH, DPP4, ELP4, EP300, GNG4, GPR15, GPR162, NUDC, POGZ, RPL10, SLC25A19, SYNJ2, TIAM1, TRAF3IP3
Column: 41593_2022_1161_MOESM2_ESM.xlsx-Table_S3-Unnamed_205

Genes (22): AR, ASMT, ATP6V0E1, B3GALNT2, CEBPA, COQ10A, CORO1C, CYB5R3, DNAJC27, EPS15, GPR139, IRS2, METTL16, MYO5A, NKG7, NVL, PDE5A, RPS6KA2, RUSC1, SETD5, TAOK1, TRAPPC9
Column: 41593_2022_1161_MOESM2_ESM.xlsx-Table_S3-Unnamed_206

Genes (21): AASDH, ALG12, ASPM, BBS5, CEP164, FLNC, GABRD, GALNT1, GFRA2, GPR146, NAGLU, NCOA4, NECTIN1, PDHB, PHYHD1, RERE, SATB2, SMARCA4, TAOK2, TRANK1, USP16
Column: 41593_2022_1161_MOESM2_ESM.xlsx-Table_S3-Unnamed_207

Genes (21): ASS1, CDKAL1, CETN1, CHKB, EHD4, FLVCR2, GPS1, GRM7, HINT3, IL7R, KIF11, MRPS16, NBN, PECR, PGM5, PHGDH, PLAAT4, SCN1A, SEMA7A, TBC1D9, TJP2
Column: 41593_2022_1161_MOESM2_ESM.xlsx-Table_S3-Unnamed_208

Genes (21): ABAT, ANKLE2, ANOS1, ATF3, CDC42, CDHR3, H2AZ2, HCCS, KLKB1, MAGED1, MBD5, MPDZ, NAGK, NLRP2, NUDT1, OTULINL, PIN4, SCN2A, SIGLEC7, TBC1D9B, TSGA13
Column: 41593_2022_1161_MOESM2_ESM.xlsx-Table_S3-Unnamed_209

Genes (20): ATP10A, BLNK, CUL1, DHTKD1, FOXJ1, GPD1, IGFBP3, ITGA2B, MAP1LC3B, NDP, OFD1, PAPSS1, PLD1, POLR1E, PRICKLE1, RNF5, SDC2, SH3PXD2B, SH3TC2, TNIK
Column: 41593_2022_1161_MOESM2_ESM.xlsx-Table_S3-Unnamed_210

Genes (21): ASS1, ATP10D, CACNA2D2, CCNF, EGFL8, F2R, FANCB, FHL1, GMNN, HDLBP, ISG15, NDUFS1, P2RY12, PTX3, RAB39B, SEMA5A, SLC16A7, SLC6A1, SP100, TDRD1, TSC22D1
Column: 41593_2022_1161_MOESM2_ESM.xlsx-Table_S3-Unnamed_211

Genes (19): ATP13A4, CKAP2, DDIT4, ENTPD1, HNRNPF, HSPD1, ILRUN, KIAA0232, NDUFS2, ORAI1, PDHA1, PLCXD2, PPBP, RNF114, SCN1A, SETD2, SORBS1, TPO, TSPYL4
Column: 41593_2022_1161_MOESM2_ESM.xlsx-Table_S3-Unnamed_212

Genes (19): ACAN, ASMTL, ATG12, ATP1A1, BLTP3B, COL6A2, DCC, DGCR2, FKBP5, GAMT, HSPB2, KCNA1, NDST1, NDUFS4, RABAC1, RPS6KA3, SCAI, SETD5, SOS2
Column: 41593_2022_1161_MOESM2_ESM.xlsx-Table_S3-Unnamed_213

Genes (20): ADAMTS18, ATP1A3, CIRBP, EPOR, FKRP, FLNA, HTATIP2, IGFBP5, IL1B, MBTPS2, NDUFS7, PARP2, PROK2, PSMC4, RAB8A, SEZ6L2, WASF1, WNT6, ZNF133, ZNF596
Column: 41593_2022_1161_MOESM2_ESM.xlsx-Table_S3-Unnamed_214

Genes (21): ARID1B, ATP1B1, CPED1, CUL2, CXorf65, ENO3, FBXO7, GATA3, HNRNPH2, INCENP, MCFD2, NDUFS8, PAX6, PCBD1, RFXAP, SHANK1, SLC22A15, SMS, STAT3, TGOLN2, WDFY3
Column: 41593_2022_1161_MOESM2_ESM.xlsx-Table_S3-Unnamed_215

Genes (21): ATP2A2, CDK2, DDHD2, EWSR1, EXT1, FOXN2, GK, INPP5B, KLHL17, MAML3, NDUFV1, ODAD4, PLAC8, PRSS33, RASGRF2, SHANK2, SLC37A2, TRMU, VRK1, WDR13, ZNF713
Column: 41593_2022_1161_MOESM2_ESM.xlsx-Table_S3-Unnamed_216

Genes (21): ANGPTL4, ASAH2, ATP2B2, CEACAM1, DPYSL2, DVL1, GPLD1, IQGAP3, IRF2BPL, MED15, MORC2, NEU1, NNMT, RAD51, SHANK3, SLC35A2, TSPAN4, TSPAN7, WDR6, WWOX, ZER1
Column: 41593_2022_1161_MOESM2_ESM.xlsx-Table_S3-Unnamed_217

Genes (19): ABI3BP, ARID1A, ATP2B2, BCOR, BRAF, ELANE, ESPN, ITGB3, KCNE4, MUC1, NTRK1, PNP, PPP1R13B, RPUSD3, SCD, SLC1A1, TAL1, USP11, WNK1
Column: 41593_2022_1161_MOESM2_ESM.xlsx-Table_S3-Unnamed_218

Genes (19): ATP2B3, ATP6AP2, CBFB, CCDC125, ENTR1, EZR, FAM222B, FCRLB, GSE1, HIVEP2, LRP2, OAZ1, PNCK, PRNP, SCD, SLC25A12, TMEM201, WNK2, ZNF180
Column: 41593_2022_1161_MOESM2_ESM.xlsx-Table_S3-Unnamed_219

Genes (21): ACACA, ATP6AP1, CAMKV, CLK3, DGKQ, EPHA2, EVL, GOLGA7B, KRABD3, MAOA, MGAT2, NTAN1, RLF, SCAND3, SLC38A10, TCN2, TEPSIN, VPS36, WWC1, ZNF384, ZNF595
Column: 41593_2022_1161_MOESM2_ESM.xlsx-Table_S3-Unnamed_220

Genes (20): ACO2, ADRA2B, ATP6AP2, CCL2, CYP26A1, EMC1, EPB42, KRT80, LPCAT3, NECTIN1, NPC1, PBX4, PLAUR, PORCN, PTCRA, RAB20, SLC4A10, SOX11, SPPL2B, VCAN
Column: 41593_2022_1161_MOESM2_ESM.xlsx-Table_S3-Unnamed_221

Genes (19): ACTB, ARRDC3, ATP13A2, ATP6V0D1, GNS, IRF7, L1TD1, LUZP1, MAP1A, MPEG1, MRTFB, NPC2, PDXP, PPM1J, SH3BP5, SLC2A1, SLC6A4, SPTSSB, SYP
Column: 41593_2022_1161_MOESM2_ESM.xlsx-Table_S3-Unnamed_222

Genes (19): ACCS, ARX, ASH2L, ATF7IP, ATP6V0E1, FES, GBP4, LAMB2, NIPAL3, NSD1, PDCD1LG2, RELN, SERPINE2, SHROOM4, SLC6A8, STRA6, TBX18, TSHZ3, XBP1
Column: 41593_2022_1161_MOESM2_ESM.xlsx-Table_S3-Unnamed_223

Genes (19): ABR, ATP6V1A, CSMD1, EXTL1, GALT, GPR137C, HUWE1, INPP5E, LAMC3, OAT, PPARGC1B, PPP1R14B, PTGDR, PTPRF, RERE, SLC9A6, THOC1, UBE2L3, ZKSCAN5
Column: 41593_2022_1161_MOESM2_ESM.xlsx-Table_S3-Unnamed_224

Genes (20): ADNP, ARHGEF9, ATP6V1C1, HLA-DRB5, IL17RA, LRRC8C, MAP4, MAP4K1, MATR3, NDST1, NR0B2, OCRL, PRKAR2B, RGS1, SLC9A9, SYT15, TOP1MT, TRAPPC12, TXNRD1, ZEB2
Column: 41593_2022_1161_MOESM2_ESM.xlsx-Table_S3-Unnamed_225

Genes (20): AP1B1, ATP1A2, ATP6V1G2, CADM1, CLCF1, DLG3, GPX4, IFITM2, KCNA5, MAML1, MCAM, NFKBIE, OPHN1, PTAFR, SND1, TMEM86A, TOLLIP, TRMT9B, TTC8, WNT10B
Column: 41593_2022_1161_MOESM2_ESM.xlsx-Table_S3-Unnamed_226

Genes (20): AP2A1, ATP8B2, CYP2C19, EPB41, EXTL1, FLVCR2, FOLR3, GRK3, HDAC8, IRAK3, LOX, MEGF11, OTC, PSMB8, SAMD9L, SNTG2, SRD5A3, THBD, TRIB2, YBX3
Column: 41593_2022_1161_MOESM2_ESM.xlsx-Table_S3-Unnamed_227

Genes (20): ALOX15, AP2A2, ATP8B4, CDK16, CYP2U1, DUSP6, HIP1, KANK2, MEF2C, MKI67, MR1, PAH, PIEZO1, PPP2CB, SCO2, SLC16A2, SLC25A3, SMARCD3, SOX5, YARS1
Column: 41593_2022_1161_MOESM2_ESM.xlsx-Table_S3-Unnamed_228

Genes (19): AP2B1, ARHGAP33, ARK2N, ATP7A, ATRN, CD248, CETN3, CHI3L1, EID1, L2HGDH, MSH6, NARF, NT5DC3, OCRL, PAK3, PHC2, SPR, ST7, TMEM200A
Column: 41593_2022_1161_MOESM2_ESM.xlsx-Table_S3-Unnamed_229

Genes (19): AP3D1, ARHGEF7, ASAP1, ATRNL1, BCKDHB, CBX7, CDH10, COPS5, CSMD2, CSTB, EHMT1, FAM193A, KLC2, MST1R, PGK1, STK39, TBX15, UBA3, VAMP1
Column: 41593_2022_1161_MOESM2_ESM.xlsx-Table_S3-Unnamed_230

Genes (20): ADD1, ATRX, AVPR1A, BRWD3, CDT1, CKAP4, CLSPN, DPYSL3, IL1RN, IPO9, KMT5B, MPV17, MUC16, N4BP2, NRCAM, PANK2, SLC24A2, SPRN, VEGFA, ZNF707
Column: 41593_2022_1161_MOESM2_ESM.xlsx-Table_S3-Unnamed_231

Genes (20): ADRA2B, APC2, AUTS2, CASP10, CCDC57, COG7, GPM6A, KIF5C, LYPD8, MYBBP1A, NPM3, PAX8, POU3F4, PPP3CC, SLC13A5, SLC38A11, SYN1, THRAP3, ZNF169, ZNF711
Column: 41593_2022_1161_MOESM2_ESM.xlsx-Table_S3-Unnamed_232

Genes (19): APC, AVPR1A, CABIN1, ERCC6, FCGR1A, HGF, HIVEP3, IL4R, MYH10, NUFIP2, PC, PEDS1, RBL2, SH2D3A, SNRPB2, SYNE1, TDRD9, TIMM8A, TRPM2
Column: 41593_2022_1161_MOESM2_ESM.xlsx-Table_S3-Unnamed_233

Genes (20): ADARB1, B3GALNT1, BTG1, C1QTNF1, CCDC30, CD2, CFH, IL18, KCNAB2, KLHL26, MANBA, MTHFR, MYO7B, OSBPL3, PDP1, PODXL, PXN, RAB40AL, SLC12A2, SYNGAP1
Column: 41593_2022_1161_MOESM2_ESM.xlsx-Table_S3-Unnamed_234

Genes (19): ADCY1, AP1G2, B3GNT2, CD69, CHAF1B, FCAR, LRRC57, MYO6, NAA40, PCCA, PHLPP1, PLP1, PPRC1, PTDSS1, PTPRF, RFC2, SNX14, SYT17, VSIG2
Column: 41593_2022_1161_MOESM2_ESM.xlsx-Table_S3-Unnamed_235

Genes (20): ADCY5, ARHGEF9, B3GNT6, CARD11, CEBPB, EIF5, GADD45B, IFT56, NACA, PCCB, PIK3R3, PNPO, PRPS1, PSMD13, SCARF1, SYNE1, TBC1D5, TNFRSF25, TNFSF9, UBA3
Column: 41593_2022_1161_MOESM2_ESM.xlsx-Table_S3-Unnamed_236

Genes (20): B4GALNT1, CDK15, DHRS7, DNMT1, ELMOD3, ERLIN1, GRK2, MMAA, MTF1, NLGN1, PAK3, PDHA1, RBM11, SLC25A20, TBL1X, TNIP2, TPP1, TTC4, TXNRD1, WT1
Column: 41593_2022_1161_MOESM2_ESM.xlsx-Table_S3-Unnamed_237

Genes (20): ABHD3, ADGRG1, AGRN, ALDH3A2, BACE2, CD59, CHKB, CYSLTR1, DNAJC6, MACROD2, MYBL2, NOLC1, PEPD, PEX1, RPP25, SIPA1L1, TBL1XR1, UBE2A, ZC3H12D, ZNF33A
Column: 41593_2022_1161_MOESM2_ESM.xlsx-Table_S3-Unnamed_238

Genes (20): ADGRL2, ADORA3, ALDOA, BAG3, GPC3, GPR18, HS3ST1, IMPDH2, MAOB, MAP7, NDUFA1, NOTCH3, PCYT1B, PEX1, PPME1, SYP, TAGAP, TBR1, TREX1, TUBB6
Column: 41593_2022_1161_MOESM2_ESM.xlsx-Table_S3-Unnamed_239

Genes (19): AIM2, ALDOC, BAIAP2, CUL4B, CYP1B1, DIO2, DNM1L, HTR5A, ITPR1, KAZALD1, KCNA2, KLF9, LPAR3, NR4A2, OGFR, PEX10, TBX1, VRK2, ZC3HAV1
Column: 41593_2022_1161_MOESM2_ESM.xlsx-Table_S3-Unnamed_240

Genes (19): ASCC3, ASIC2, BAIAP2L1, ITCH, KCNA2, KLF10, MAPK9, NTNG1, PEX12, PLOD3, SLC35B1, TDO2, TK2, TLL1, TMEM43, TPST1, UGT8, ZDHHC9, ZNF326
Column: 41593_2022_1161_MOESM2_ESM.xlsx-Table_S3-Unnamed_241

Genes (20): AMPH, AP1S2, BAIAP2L2, BMPR2, EXTL3, FKBP9, GPC3, OPLAH, PDZD4, PEX13, PIN1, PNKP, RAD21, REPIN1, RPL28, RPL5, SEMA3G, TMLHE, TUFM, USP20
Column: 41593_2022_1161_MOESM2_ESM.xlsx-Table_S3-Unnamed_242

Genes (20): APLF, APP, BANK1, CHSY1, CNTN4, HPRT1, MATCAP1, MAU2, MYL4, OPRL1, PABPC4, PEX16, PPP2R5D, REL, RTN4R, SZT2, TAF13, TASOR, TSC1, ZFP3
Column: 41593_2022_1161_MOESM2_ESM.xlsx-Table_S3-Unnamed_243

Genes (20): APBA1, BATF, CLEC16A, HLA-E, HPD, KCNAB2, KREMEN2, LILRB4, MDK, MYBPHL, NFIX, NYAP1, OR10Z1, PEX19, PRRT3, RAC1, SNX22, SOX3, TSC2, ZNF230
Column: 41593_2022_1161_MOESM2_ESM.xlsx-Table_S3-Unnamed_244

Genes (20): ADARB1, APBB1, APOL2, BBS5, DENND6B, ENTREP1, GADD45G, GNPAT, IDS, IRAG2, LYNX1, MAPK1, OR11L1, PEX2, PGAP1, PPM1K, SLC6A17, SS18L1, TSPAN7, UGT1A1
Column: 41593_2022_1161_MOESM2_ESM.xlsx-Table_S3-Unnamed_245

Genes (20): APLP1, BCAN, CAMP, CAPZA1, CST3, DNM1, ERP44, FAN1, FFAR2, LGALS8, LYST, NFIA, NSDHL, PACS2, PEX3, SAMM50, SLC35B2, TMEM106A, UBE2H, WSB2
Column: 41593_2022_1161_MOESM2_ESM.xlsx-Table_S3-Unnamed_246

Genes (20): ABCD1, ALS2, BCAP31, CASP5, CLDND1, CNN3, COG5, GPHN, GRINA, GRN, GTF2H5, MOV10, PAEP, PEX5, SLC25A12, SLC31A2, SLC35F6, TCEA2, UBE3A, ZNF442
Column: 41593_2022_1161_MOESM2_ESM.xlsx-Table_S3-Unnamed_247

Genes (18): ANAPC1, BAX, BCAR1, CNP, COQ2, HCFC1, HEXB, INTS3, NAA10, PBRM1, PCMTD2, PDE4DIP, PEX6, PXDC1, SLC25A20, TMEM138, UPF3B, VAT1L
Column: 41593_2022_1161_MOESM2_ESM.xlsx-Table_S3-Unnamed_248

Genes (20): ANK1, BCAS4, COG3, CX3CR1, DAG1, DCST1, FLNA, IFFO2, LDLRAD2, MED13L, PBLD, PCDHB4, PDZRN3, PEX7, PLPPR1, PTGES3, SHLD1, TDP2, THOC5, VASH1
Column: 41593_2022_1161_MOESM2_ESM.xlsx-Table_S3-Unnamed_249

Genes (20): ANK2, ARHGAP35, ASH1L, ATP2B4, BCAT1, CDK5RAP2, DLX2, GDI1, GRIK1, HIF3A, IFIT3, ITGA2B, NR2E3, PCDHB9, PCNX1, PGK1, SDHA, UIMC1, VPS13B, WDR47
Column: 41593_2022_1161_MOESM2_ESM.xlsx-Table_S3-Unnamed_250

Genes (20): ACKR2, ANK3, AP1S2, BCHE, IKBKG, INSRR, KRIT1, MORC4, NEXMIF, PCBD1, PDE8B, PDIA6, PHF6, RASD1, RBM14, RESP18, SEMA3F, SUCNR1, SYTL1, WNK3
Column: 41593_2022_1161_MOESM2_ESM.xlsx-Table_S3-Unnamed_251

Genes (19): ANKRD11, ARHGEF11, BCAP31, BCKDK, CCDC25, DKC1, GPR88, HEY1, IL12RB1, MAP3K12, PABIR1, PHF19, PLP1, PLXNB1, RPH3A, SLC39A14, SORBS1, WASHC5, ZBTB20
Column: 41593_2022_1161_MOESM2_ESM.xlsx-Table_S3-Unnamed_252

Genes (18): ACKR1, ALG6, ANKRD17, BCL11A, DIO3, ELFN1, EPS8, GSAP, HSD17B4, ITGB3, KRTAP19-3, MAN1A1, PCOLCE, PGM5, PMM2, PTGS1, RRAS, SEC22B
Column: 41593_2022_1161_MOESM2_ESM.xlsx-Table_S3-Unnamed_253

Genes (17): ALOX15B, ANKRD52, ANO6, BCL2, DCAF15, DNAJB8, FCGR3B, GGPS1, HBD, HNMT, HTR3C, KANK1, LIPC, PITPNM3, POMGNT1, PPP1CA, TBC1D24
Column: 41593_2022_1161_MOESM2_ESM.xlsx-Table_S3-Unnamed_254

Genes (18): AMACR, ANKRD11, ARHGAP4, BCL2A1, CCL7, CENATAC, GRHL1, GRM2, IL20RA, LMTK1, PBX1, PLEKHA8, POMT1, PPP2R2A, RNASE2, ROBO3, TCHP, TMEM167B
Column: 41593_2022_1161_MOESM2_ESM.xlsx-Table_S3-Unnamed_255

Genes (18): ACAP1, BCL6, FAM219B, GJD2, HOXB1, NEDD8, OSBP2, OSGEP, OTUD5, PHF21A, PLXDC1, POU1F1, PRRC2C, PSMD7, RERE, RIN1, SLC16A2, TP53I13
Column: 41593_2022_1161_MOESM2_ESM.xlsx-Table_S3-Unnamed_256

Genes (18): ADSS1, ARVCF, BCL7A, COBLL1, CTSA, DLAT, DLG3, GK, KIN, KLHL20, NF1, PHF21A, PIK3CG, PNPLA7, RNF112, SERPINB2, TSPAN9, VASH2
Column: 41593_2022_1161_MOESM2_ESM.xlsx-Table_S3-Unnamed_257

Genes (18): ACP2, APOL6, ARRB1, BCL7C, GALM, GPR137B, LHX6, MED21, NBN, OFD1, POLQ, PPOX, PTGER2, RGS6, RIMKLA, SLC2A11, SOAT1, ZNF134
Column: 41593_2022_1161_MOESM2_ESM.xlsx-Table_S3-Unnamed_258

Genes (18): ACAT1, ARNT2, BCORL1, BPIFB6, CD68, COL9A1, CYTH4, HCRT, IRF9, MAP2K5, PEDS1-UBE2V1, PIAS3, PRELID2, PRKCA, SNAP25, TPR, TULP2, WDR83
Column: 41593_2022_1161_MOESM2_ESM.xlsx-Table_S3-Unnamed_259

Genes (18): ASH1L, BDNF, ECE1, FBXO17, H2BC21, INO80B, KIF14, KIF21A, PCDH19, PRPS1, PSEN1, PTF1A, RFT1, SCT, SLC36A1, TK2, TSNAX, WNT10A
Column: 41593_2022_1161_MOESM2_ESM.xlsx-Table_S3-Unnamed_260

Genes (18): ASCL1, ATXN1, BEX2, CACNA1S, DNMBP, ELK1, FAAH, LMO2, MARK1, N4BP3, OSBPL8, PRRG4, PRSS12, PSMG4, PSTPIP1, RAP1A, VAMP5, ZNF492
Column: 41593_2022_1161_MOESM2_ESM.xlsx-Table_S3-Unnamed_261

Genes (17): ABCA3, APOL1, ATN1, BGN, IGSF6, KCNQ1, MAPK10, NIM1K, PIGQ, PLEKHA6, PLOD3, PPP3CA, PSAP, PTEN, RNF125, SAMHD1, SLC39A13
Column: 41593_2022_1161_MOESM2_ESM.xlsx-Table_S3-Unnamed_262

Genes (18): ALDH18A1, ANO2, AUTS2, BHLHE22, CD2BP2, FLT4, GIPC3, LIMD1, MFSD2A, MTCH1, PHACTR2, PIK3C2B, PIK3CA, PTGES, PWWP2B, RFX4, SQLE, TMEM179
Column: 41593_2022_1161_MOESM2_ESM.xlsx-Table_S3-Unnamed_263

Genes (18): BID, BIRC6, CCNF, CILP2, ELL2, ERVW-1, H3C12, MED17, MOB1A, MTMR4, MYO1G, NFASC, PTCH1, PTGR1, RPS6KA2, SETD1A, SLC2A1, XPA
Column: 41593_2022_1161_MOESM2_ESM.xlsx-Table_S3-Unnamed_264

Genes (17): ARL11, BIK, BSN, CD99, COG7, KCNJ15, METAP1D, MTNR1B, NAGK, PTCH2, PTPRK, RASSF5, RP2, SCN1A, SMARCA4, SPTSSA, ZBTB38
Column: 41593_2022_1161_MOESM2_ESM.xlsx-Table_S3-Unnamed_265

Genes (17): BIRC3, CPEB4, CR1L, DIP2A, EMCN, GLDC, HEATR9, HILPDA, OTUD4, PTEN, RBMS3, SCHIP1, SP140, TMX1, TRIP10, TSPOAP1, TUBB2A
Column: 41593_2022_1161_MOESM2_ESM.xlsx-Table_S3-Unnamed_266

Genes (16): B3GAT1, BLMH, CADPS2, CR1, CTXND1, ERLIN2, HDAC10, HMOX1, JMJD1C, OASL, PTPN11, RFX8, SUMF1, TENT5A, TLR5, TMBIM6
Column: 41593_2022_1161_MOESM2_ESM.xlsx-Table_S3-Unnamed_267

Genes (18): ALDOA, BLVRB, BMPR2, DLD, GNG11, KDM3B, LMO4, NVL, PCTP, PEX6, PNMA1, PRKAB1, PRL, PTS, RAB8B, RGMA, SLC22A17, WNT10B
Column: 41593_2022_1161_MOESM2_ESM.xlsx-Table_S3-Unnamed_268

Genes (18): ADGRB1, ANK3, ATG4C, BMP1, BRI3BP, CADPS2, CDK19, DEPDC5, FBN2, GUCY1A1, HES1, HNRNPC, KIFC3, NECTIN1, PDCD10, PRSS38, RGS22, SSH1
Column: 41593_2022_1161_MOESM2_ESM.xlsx-Table_S3-Unnamed_269

Genes (18): ADGRB2, ADSS2, ALDH18A1, ANKDD1A, BMS1, C2CD3, CACNG2, CEBPE, CRHR1, MAST2, NIPBL, OBSCN, POMGNT1, RIMS2, SEC61A1, SLC32A1, SPEG, YBX3
Column: 41593_2022_1161_MOESM2_ESM.xlsx-Table_S3-Unnamed_270

Genes (18): BCR, BPIFC, CAPN9, CEP41, CFAP46, IL1RAPL1, MANSC1, METAP2, MRPS26, PLAAT1, QDPR, RHBDL2, RLIM, RNF123, SLC7A7, SRCIN1, USP48, ZNF688
Column: 41593_2022_1161_MOESM2_ESM.xlsx-Table_S3-Unnamed_271

Genes (17): ARHGEF28, ATG7, BCAN, BRAF, CACNA1H, COL6A2, FBXO44, HMGB1, MAGEC3, NCK2, NF1, PCSK2, PRKACB, RPS6KA3, RUVBL1, SOCS3, TSNAX
Column: 41593_2022_1161_MOESM2_ESM.xlsx-Table_S3-Unnamed_272

Genes (15): BPTF, BRCA2, CEP120, CMAS, GK, GNAI1, HCN1, HGF, LILRA4, NR1D1, RYR1, SAR1B, SLC11A1, TMEM131L, ZP4
Column: 41593_2022_1161_MOESM2_ESM.xlsx-Table_S3-Unnamed_273

Genes (17): BAIAP3, BAZ2A, BECN1, BLCAP, BRCC3, CDK18, DHRS12, ECE1, EIF4EBP1, FRAS1, GMPR, NR1I2, PRRT2, PTEN, SC5D, SCN1A, WDR64
Column: 41593_2022_1161_MOESM2_ESM.xlsx-Table_S3-Unnamed_274

Genes (17): ADGRG1, ALDH1A3, BRD1, BRD4, CCS, CIART, CMPK2, DIRAS2, EME2, FAS, IL1R1, ITGB1, SALL2, SBF1, SCO2, SESN2, SGSH
Column: 41593_2022_1161_MOESM2_ESM.xlsx-Table_S3-Unnamed_275

Genes (17): BRD2, CELF5, CMKLR1, FAM168B, GLMN, GTF3C2, IGFBP6, OCRL, PBXIP1, SATB2, SDHA, SFPQ, TMEM181, TP53, VPS13B, ZNF395, ZNF442
Column: 41593_2022_1161_MOESM2_ESM.xlsx-Table_S3-Unnamed_276

Genes (16): AFF1, BRD3, CELSR2, COMT, FOXO4, GRIK2, HNF4A, IL10RB, INTU, MYO5C, NRXN1, PHLDB3, PRKG1, SGSH, SGSM3, TAP2
Column: 41593_2022_1161_MOESM2_ESM.xlsx-Table_S3-Unnamed_277

Genes (17): BCL11A, CABIN1, CCDC175, EML6, GABRA5, LRRK1, MPC2, MPEG1, ORC1, RCN3, RFX3, SH2D3C, SHH, TBC1D5, TBR1, TTC1, ZNF219
Column: 41593_2022_1161_MOESM2_ESM.xlsx-Table_S3-Unnamed_278

Genes (16): ACTC1, ADCYAP1R1, ALMS1, ATP8B2, BRPF1, CACNA1B, GFER, GPAT4, KIAA0513, MBD5, NLGN3, NUAK1, SIX3, SLCO1C1, SPECC1L, SYNE1
Column: 41593_2022_1161_MOESM2_ESM.xlsx-Table_S3-Unnamed_279

Genes (15): ARL6, BRSK1, CACNA1A, CTNNA2, DNAJB14, DRD2, MAP3K6, NIM1K, NREP, S100A4, SLC12A1, SLC27A1, SP7, SWAP70, UVSSA
Column: 41593_2022_1161_MOESM2_ESM.xlsx-Table_S3-Unnamed_280

Genes (16): ADRB2, ASTL, BRSK2, C2CD2, CACNA1E, EPB41L3, LRRN3, OSBPL3, PAQR4, PTEN, PTOV1, SLC12A6, SRBD1, TKT, TOX2, TSPO
Column: 41593_2022_1161_MOESM2_ESM.xlsx-Table_S3-Unnamed_281

Genes (17): ADISSP, AHCTF1, BRWD1, CACNA1G, CD86, CDC40, CFAP36, CHD2, CNNM3, PTK2B, QKI, SLC13A5, SLC17A5, SLC35B3, SLMAP, SNX27, SRPRA
Column: 41593_2022_1161_MOESM2_ESM.xlsx-Table_S3-Unnamed_282

Genes (17): ABCA2, BSPRY, CACNA1I, HS3ST1, IDUA, KCNH1, KIF21B, KLHDC2, MAPKAPK3, NR3C2, NSA2, SLC25A15, SLC5A7, SOX12, SRSF5, ST3GAL3, ZBTB38
Column: 41593_2022_1161_MOESM2_ESM.xlsx-Table_S3-Unnamed_283

Genes (16): BST2, CACNB1, CCL2, DNAJC10, ERCC6, GSK3B, LFNG, NOP2, PCDHGA3, SLC4A4, SMG6, SNX30, STARD9, STXBP1, TMEM87B, TRIM21
Column: 41593_2022_1161_MOESM2_ESM.xlsx-Table_S3-Unnamed_284

Genes (17): ABTB3, CACNB3, CHST3, DIXDC1, DNMT3A, EGR2, EPHA2, LRRC53, MBOAT1, SLC5A5, SLC7A11, SMAD3, SMARCA4, STIL, STX16, TRIM14, ZC3H6
Column: 41593_2022_1161_MOESM2_ESM.xlsx-Table_S3-Unnamed_285

Genes (16): ADIPOR2, APC, ARHGAP22, BBS1, BTBD17, CAMK2A, COQ2, ELN, GEM, IL36B, MYH7, SLC4A1, SLC7A7, SPNS3, STK36, TMEM229B
Column: 41593_2022_1161_MOESM2_ESM.xlsx-Table_S3-Unnamed_286

Genes (16): BTG1, CAMK2B, CD7, DYNLT1, FUT6, GLI2, IDUA, MIB1, MYL9, PAFAH1B3, PDCD6, SMPD1, SPAST, SYNE1, ZNF397, ZSCAN18
Column: 41593_2022_1161_MOESM2_ESM.xlsx-Table_S3-Unnamed_287

Genes (17): BTG3, CAMK2N1, CCNI, CDC5L, CHCHD10, GCAT, KDF1, MGST1, NSD1, P4HTM, PNOC, RAB2A, RIF1, SMS, SYNRG, TMEM185A, TRIM27
Column: 41593_2022_1161_MOESM2_ESM.xlsx-Table_S3-Unnamed_288

Genes (17): BAG3, BTN1A1, CAMKK2, ESAM, FZD3, H4C15, MTTP, ORMDL1, RCBTB2, RPP38, SLC27A2, SOX10, TANC1, TAS2R10, TBL2, TSC22D3, ZSCAN9
Column: 41593_2022_1161_MOESM2_ESM.xlsx-Table_S3-Unnamed_289

Genes (17): ALG12, BTN2A1, CALM1, CTTNBP2, PIAS4, PLCD3, PRKCE, SBK1, SCN2A, SLC8A3, SOX3, TAF8, TATDN2, TMCC2, TUBGCP6, YARS2, ZMPSTE24
Column: 41593_2022_1161_MOESM2_ESM.xlsx-Table_S3-Unnamed_290

Genes (17): B3GALT4, BBS9, BDNF, BSG, CAMSAP1, CAMTA1, CREM, DEPP1, F2R, FBF1, HR, MT1A, NFIX, SCRT1, SUOX, TBL1XR1, XIRP2
Column: 41593_2022_1161_MOESM2_ESM.xlsx-Table_S3-Unnamed_291

Genes (17): CAMTA2, CCDC106, HMCN1, IGFBP4, LRMDA, LYZ, MAMDC4, MED23, MFSD8, PIGB, PRP4K, SPMIP8, SURF1, TIMP1, TLK1, TMEM116, UROD
Column: 41593_2022_1161_MOESM2_ESM.xlsx-Table_S3-Unnamed_292

Genes (16): ADIRF, ANAPC5, CAMSAP1, CUL1, ERCC2, GPBAR1, HSPB1, IGF2BP3, MPLKIP, NIPAL2, NR3C1, NUB1, RCL1, SLC25A12, TAT, TGM3
Column: 41593_2022_1161_MOESM2_ESM.xlsx-Table_S3-Unnamed_293

Genes (17): CAMSAP2, CDCA7, COBLL1, COPS3, CTNNA1, EDRF1, GNAS, NPR2, PDSS2, PRKAR1B, ROM1, SEZ6L2, TBCE, TIPIN, TMEM53, TPT1, YY1
Column: 41593_2022_1161_MOESM2_ESM.xlsx-Table_S3-Unnamed_294

Genes (17): BACE2, CLSTN1, CXCR1, FLNA, GUSB, MYO9A, SACK1G, SELL, SLC22A17, SLC31A1, SPOCD1, TCN2, TLK2, TNF, TTN, ULK2, VSIR
Column: 41593_2022_1161_MOESM2_ESM.xlsx-Table_S3-Unnamed_295

Genes (16): AOX1, APBA2, CIC, CNBP, CRIPTO, ENTPD4, FAM20C, FPGT, HSD17B10, MTMR11, PCF11, RALGDS, TMC4, TRIM21, ZCCHC10, ZFYVE28
Column: 41593_2022_1161_MOESM2_ESM.xlsx-Table_S3-Unnamed_296

Genes (16): ACER3, BAALC, C10orf90, CHST2, DPP10, FN1, GTPBP2, KSR2, MAPRE3, NCR3LG1, RTEL1, TEAD3, TG, TMPRSS2, ZCCHC8, ZNF197
Column: 41593_2022_1161_MOESM2_ESM.xlsx-Table_S3-Unnamed_297

Genes (16): ATN1, C10orf95, CACNA1H, CPE, EED, FRZB, ICAM3, IRAG1, MAP2K3, NNT, PEX26, SMIM30, SPEG, TGIF1, TIMM13, TNKS
Column: 41593_2022_1161_MOESM2_ESM.xlsx-Table_S3-Unnamed_298

Genes (17): AFF2, CLEC12A, CPT1C, CUL3, CYB5A, DARS2, FPR1, GPR15LG, IL10, KCNA2, KCNIP3, NUDT21, OTULIN, SLC25A30, STX17, TREH, ZNF697
Column: 41593_2022_1161_MOESM2_ESM.xlsx-Table_S3-Unnamed_299

Genes (17): ABLIM3, ARID5A, BLVRB, CFAP68, CSTA, CTNNB1, DDR2, DNMT3A, ITM2C, ITPA, MLYCD, MYO5A, SLC3A2, THRB, TRIO, UBE2L6, VAMP5
Column: 41593_2022_1161_MOESM2_ESM.xlsx-Table_S3-Unnamed_300

Genes (17): ADGRB2, ASIP, CTNND2, DPYD, ERLIN2, FANCG, GPR68, KIF1A, LTA, MR1, PFDN1, RBM28, SELENOH, TIMM8A, TNFRSF1A, TSC2, VPS33B
Column: 41593_2022_1161_MOESM2_ESM.xlsx-Table_S3-Unnamed_301

Genes (17): ALG11, C3orf80, CHN1, CLIC3, HBA2, HGSNAT, HPCAL1, ITPR1, KIAA1549L, NR1D1, ORC2, OTX1, TRIM34, TRIM47, TSNARE1, TSPAN7, ZNF274
Column: 41593_2022_1161_MOESM2_ESM.xlsx-Table_S3-Unnamed_302

Genes (17): ASGR2, CCM2L, CHN2, CYFIP1, FOXC1, FUZ, GCDH, GPCPD1, IFTAP, KLRG1, MDFIC, PARM1, PPP3CA, RPUSD3, SELENON, TPI1, TSR2
Column: 41593_2022_1161_MOESM2_ESM.xlsx-Table_S3-Unnamed_303

Genes (16): ALDH3B2, ANKRD36B, CLCN3, DHRS7, FAM216A, LEPR, MYSM1, NUP210, PIGL, PTEN, SLC35A1, SLC44A3, ST6GALNAC4, TPO, TTN, ZKSCAN3
Column: 41593_2022_1161_MOESM2_ESM.xlsx-Table_S3-Unnamed_304

Genes (16): AMPD2, CBX6, CFAP184, EI24, LSM3, LTBP1, MPP3, NAMPT, NRGN, PRRT2, RACK1, RESF1, SLC9A5, THPO, UBE3C, WARS1
Column: 41593_2022_1161_MOESM2_ESM.xlsx-Table_S3-Unnamed_305

Genes (17): AKT1S1, CHD3, HBA2, HTR1B, IL16, KANSL2, KDM6A, KYAT1, LILRB4, P2RX2, PPP1R18, SLC2A3, STT3B, TCN2, TSHB, UGGT1, ZC3HAV1
Column: 41593_2022_1161_MOESM2_ESM.xlsx-Table_S3-Unnamed_306

Genes (17): ASPM, C14orf119, CHD4, CHID1, CHUK, KLRD1, MMP2, NCOR2, NPAS2, SLC25A4, TGIF1, TNXB, TRPC6, TSHR, UIMC1, ZC3H11D, ZNF445
Column: 41593_2022_1161_MOESM2_ESM.xlsx-Table_S3-Unnamed_307

Genes (17): ATPAF2, CAMKK2, CCDC184, CHD5, DYNLT5, ELF1, FGFR3, GAD1, IAH1, LIMD1, MOGS, OMG, PRRT2, TTF1, VPS39, ZDHHC3, ZNF331
Column: 41593_2022_1161_MOESM2_ESM.xlsx-Table_S3-Unnamed_308

Genes (17): CELSR3, CENPC, CHD6, CHKB, DUSP8, ETFBKMT, FOLR2, FOXE3, IL17REL, KLHL7, LAMC3, NKX2-1, PLXNA3, SLC22A5, SRRT, TMEM67, VWCE
Column: 41593_2022_1161_MOESM2_ESM.xlsx-Table_S3-Unnamed_309

Genes (17): BANF1, BCL2L1, C12orf76, CHD8, CTSH, DDX25, HRAS, LMNA, NABP2, NCKIPSD, NDUFA9, PARM1, SERINC3, SLC12A3, TTF2, VCL, XIRP1
Column: 41593_2022_1161_MOESM2_ESM.xlsx-Table_S3-Unnamed_310

Genes (15): ALAS1, ARMC6, ARRB1, CDYL, CTNND2, FASN, KCNC1, MDH1, RGCC, RNF139, SHISA5, SLC2A4, XPA, YTHDC2, ZNF76
Column: 41593_2022_1161_MOESM2_ESM.xlsx-Table_S3-Unnamed_311

Genes (16): ACAP3, ANP32B, ATF5, CHRNB2, COL8A2, DNAH1, GCHFR, IL1A, MEA1, MYO16, RASSF3, RIOK3, SOX9, TEX29, ZBTB41, ZEB2
Column: 41593_2022_1161_MOESM2_ESM.xlsx-Table_S3-Unnamed_312

Genes (16): ACTL6A, ANAPC5, DNAI2, MIS18BP1, MMADHC, PDZK1, PHF7, PLCG2, PPFIA3, RNF152, SMIM43, SRGN, TEF, WDR46, ZC3H12B, ZIC2
Column: 41593_2022_1161_MOESM2_ESM.xlsx-Table_S3-Unnamed_313

Genes (15): AFF2, CAMK2N1, CRB2, DCAF17, GNA12, INTS11, KCTD6, NDUFA7, PCNX4, PTCHD4, PTHLH, REG4, SF3A1, TXNDC9, ZMYND8
Column: 41593_2022_1161_MOESM2_ESM.xlsx-Table_S3-Unnamed_314

Genes (14): ALPK1, BAD, BCL2A1, DDX31, LMNB2, NDFIP1, PAX6, PC, PRDX5, PTPRG, RGS19, SORBS3, SRSF6, ZNF420
Column: 41593_2022_1161_MOESM2_ESM.xlsx-Table_S3-Unnamed_315

Genes (17): ABCD1, ADAM32, CIT, DUSP1, FOXF1, GXYLT2, IRF2BPL, KRABD1, NPC1, RC3H1, RGS6, SCN2A, ST7, SYVN1, TMEM237, TREML1, ZNF644
Column: 41593_2022_1161_MOESM2_ESM.xlsx-Table_S3-Unnamed_316

Genes (16): A2M, CDH11, CDH18, CLTC, CNTN3, CXCL5, EBF1, HPGD, IRAK4, KBTBD2, MTM1, N4BP2L1, PCDH20, PEX12, SNRNP35, TAX1BP1
Column: 41593_2022_1161_MOESM2_ESM.xlsx-Table_S3-Unnamed_317

Genes (17): AADACL2, ADD3, AKAP19, ANAPC1, C15orf62, CCNG2, CLUH, COPG1, EGF, EIF5, FRY, HSPB8, KLF8, NOTUM, SCN8A, TFG, TMCO1
Column: 41593_2022_1161_MOESM2_ESM.xlsx-Table_S3-Unnamed_318

Genes (17): ABI3BP, ACP1, ALCAM, CRMP1, EIF3D, FAP, FKBP14, IGBP1, JUNB, MECOM, RAC1, RUSF1, RXYLT1, SAPCD1, TMTC2, TUBB1, VPS37D
Column: 41593_2022_1161_MOESM2_ESM.xlsx-Table_S3-Unnamed_319

Genes (16): AGK, ANO6, CD96, CPLX1, CRPPA, FCGRT, GABRB3, HHEX, METTL22, NFKB2, NHS, PIK3R6, PLXNA2, SF3B1, SYN1, WNK1
Column: 41593_2022_1161_MOESM2_ESM.xlsx-Table_S3-Unnamed_320

Genes (17): ABCB9, ANK3, ANKRD26, CFAP119, CPLX2, EFR3A, HSPA6, KIFC2, MYO1D, NDUFV1, PQBP1, RIOK1, RPIA, SCN2A, SLAMF1, USF3, ZFYVE16
Column: 41593_2022_1161_MOESM2_ESM.xlsx-Table_S3-Unnamed_321

Genes (15): ATP2B4, COBL, IFFO1, IFNG, LAPTM4A, MAP2K3, OSR1, PLAT, PLXNA1, SCIMP, SOX2, TGFBR2, TGM2, TSC1, ZNF41
Column: 41593_2022_1161_MOESM2_ESM.xlsx-Table_S3-Unnamed_322

Genes (17): AHCY, ARX, BCORL1, BTN3A2, CKB, DSE, LIAT1, LTBP1, MCM6, PSMB3, RWDD1, TMF1, TMLHE, TRH, VPS53, ZFR2, ZNF81
Column: 41593_2022_1161_MOESM2_ESM.xlsx-Table_S3-Unnamed_323

Genes (17): ARFGAP3, BCOR, BRD1, CPSF3, CUL9, CYTH1, DDOST, IL1RN, LIPG, MIMS1, PAQR9, PEX26, PLPP1, POU3F2, PRPF8, TRAP1, TSC2
Column: 41593_2022_1161_MOESM2_ESM.xlsx-Table_S3-Unnamed_324

Genes (15): ADD2, APP, BLNK, CAND1, CD46, DYNAP, DYRK3, ECHDC2, ETV7, HPS3, KDM5C, NGF, RAD1, SURF1, YWHAE
Column: 41593_2022_1161_MOESM2_ESM.xlsx-Table_S3-Unnamed_325

Genes (16): C18orf32, C2orf42, CUX1, GDI1, GPLD1, GRIN2B, IL17RC, MRPS18A, PTPN23, PURA, SERINC3, SHOX2, SHROOM4, SLC16A14, USP4, ZNF25
Column: 41593_2022_1161_MOESM2_ESM.xlsx-Table_S3-Unnamed_326

Genes (17): ACSL5, ADO, C18orf54, CD33, COQ5, CRISPLD1, CUX2, DNAJB5, HENMT1, KIF11, MTCL3, NEXMIF, NFE2L2, PEX5, PSMD2, RPN1, ZNF436
Column: 41593_2022_1161_MOESM2_ESM.xlsx-Table_S3-Unnamed_327

Genes (16): ARPP21, BRCA1, CDH23, CEACAM19, CTCF, EPHB3, FTSJ1, GAB3, GDF11, PER2, PPL, PSMB5, S100A8, SPATA31F1, TMEM259, TPH2
Column: 41593_2022_1161_MOESM2_ESM.xlsx-Table_S3-Unnamed_328

Genes (17): CAPN10, CARD9, CDK5R1, DLG1, DLG3, ELK1, EPM2A, FAM168B, FOXG1, MNX1, NCALD, SDC4, SDIM1, SHFL, SLC30A5, SLC52A3, TSEN34
Column: 41593_2022_1161_MOESM2_ESM.xlsx-Table_S3-Unnamed_329

Genes (16): BTG1, C1GALT1, CASK, CDK5R2, COMMD9, DTX1, LPIN1, MEGF6, MPP1, MPP3, PLXDC2, RPGRIP1L, SLC5A5, SOX9, TEAD3, ZNF721
Column: 41593_2022_1161_MOESM2_ESM.xlsx-Table_S3-Unnamed_330

Genes (17): ABCD4, AXDND1, CACNG6, CCDC14, CDKL5, DPF1, EDN3, GGTA1, PHF8, PSAPL1, PUDP, REEP4, RGS8, SCN1A, STRADA, STX5, TM4SF18
Column: 41593_2022_1161_MOESM2_ESM.xlsx-Table_S3-Unnamed_331

Genes (16): AMMECR1, ATP6AP2, CD151, CLDND1, CLN8, CYFIP2, FSAF1, NEURL3, NPFF, OPHN1, PCYT1A, POLB, PTPN22, SNCB, TMEM45B, ZNF518B
Column: 41593_2022_1161_MOESM2_ESM.xlsx-Table_S3-Unnamed_332

Genes (17): ANXA3, ARHGEF9, BLVRB, CEBPG, CHRND, CLASP1, CTTN, ERICH3, GNG11, PLSCR1, PSPH, SLC6A2, TAP2, UGT8, YTHDC1, ZDHHC15, ZFHX3
Column: 41593_2022_1161_MOESM2_ESM.xlsx-Table_S3-Unnamed_333

Genes (17): ACADM, ANKRD26, BSCL2, C1orf21, CEP43, CFAP221, CLASP2, CPZ, GABBR1, KLHL36, LRRN3, MAP3K6, PML, SRPK2, SULT1B1, SYN1, ZFTA
Column: 41593_2022_1161_MOESM2_ESM.xlsx-Table_S3-Unnamed_334

Genes (16): ADAMTS3, BAZ1A, C1orf52, CASK, CEBPD, CKAP5, CSMD1, FHL3, NTSR1, PCCA, RBBP8, SLC16A2, SLC26A8, TMEM245, TRIM46, TSPAN1
Column: 41593_2022_1161_MOESM2_ESM.xlsx-Table_S3-Unnamed_335

Paper: PMC9630117 (part 3 of 13)
